Gene lists read by software from the paper's tables and supplementary files (Rummagene). Names were converted to human gene symbols, whatever the organism studied; row order is not kept.

Genes (29): ABHD12, ADGRV1, CHD7, CISD2, CLPP, COL2A1, COL4A4, COL4A5, COL9A1, ERAL1, EYA1, FGF3, FGFR3, FITM2, FOXI1, GATA3, GPRASP2, HARS1, HARS2, HSD17B4, KCNQ1, LARS2, MITF, PAX3, PEX1, PEX6, SNAI2, TWNK, USH2A
Column: 41431_2024_Article_1579.nxml-Table_1-Gene

Genes (32): ARSG, BMP4, CEP250, CEP78, CLRN1, COL4A3, COL9A2, COL9A3, EDN3, EDNRB, GGPS1, KARS1, KCNE1, KCNJ10, KMT2C, KMT2D, PEX26, PEX6, PHYH, POLR2C, PRORP, PSIP1, PTPN11, RAI1, RMND1, SERPINF1, SGO2, SLITRK6, SOX10, TFAM, TFAP2A, WFS1
Column: 41431_2024_Article_1579.nxml-Table_1-Gene_1

Paper: PMC11840094
